Paper: PMC8003907
Source: Rummagene, which extracts columns of genes from supplementary tables. Genes are given as human symbols even where the study used another organism, and not in the table's order.

Column: ijms-22-03177.nxml--Target_Name
Caption: and Primer3 software [104,105]. Primers for normalization gene RPS-19 have been described previously [106] (**Table 1**)  Primer sequences for real time PCR of selected canine TRP ion channels. RPS-19 was used as a normalization geneTRPV1TRPV2TRPV4TRPM2TRPM5TRPM7RPS-19
Genes (6): TRPM2 TRPM5 TRPM7 TRPV1 TRPV2 TRPV4
